Paper: PMC8649869 (part 1 of 4)
Gene lists read by software from the paper's tables and supplementary files (Rummagene). Names were converted to human gene symbols, whatever the organism studied; row order is not kept.

Column: EMMM-13-e14351-s003.xlsx-Down_siY_T_up_Srf-resistant-Unnamed_1
Caption: genes upregulated in Sorafenib‐resistant cells, which led to the identification of 56 genes (Dataset **[Link]**)  Dataset EV4  Click here for additional data file
Genes (49): RGS20 NTN4 RND3 KRT81 CLIP4 CAV1 ANXA1 RIMKLA BATF3 FADS3 EIF2S2 HAPLN3 ITGA10 HBEGF COL4A2 NEBL ETS1 NPR3 FGF2 PFKP TUBE1 MLPH COLGALT2 RAI14 ROR1 ASNS NFE2L3 PEAR1 MTHFD1L PLAUR AXL TUFT1 SLC7A11 PHGDH SPRYD7 LAMP3 NEXN DAW1 MTHFD2 JAK1 EIF4EBP1 HTR1D CATSPER1 CLIP1 FRMD6 BCAR3 SOCS3 WWTR1 STX11

Column: EMMM-13-e14351-s003.xlsx-common_signature_Srf-resistant-symbol; EMMM-13-e14351-s006.xlsx-common_signature_Srf-resistant-SYMBOL; EMMM-13-e14351-s001.xlsx-common_signature_Srf-resistant-symbol
Caption: genes upregulated in Sorafenib‐resistant cells, which led to the identification of 56 genes (Dataset **[Link]**)  Dataset EV4  Click here for additional data file
Genes (918): POLQ MAD2L1 ARMC9 STARD4 ARG1 CTSV PCCB KCTD16 MRPL16 ZNF585B CYBRD1 H3C13 CEP112 BTN2A1 EFNA1 RDM1 TMOD2 MYO5A SPRYD7 BDH1 TRIM71 REXO2 MST1 CLK2 HAMP MAST2 SAA4 FDPS SH3RF2 MAP2K6 SLC29A2 FOXJ2 GPX8 STC2 HRC MRPL11 NTN4 SH3BP4 ABHD14A-ACY1 STIL BHLHE41 ITGA3 FRMD6 KDSR PSMB4 SNX10 TXK RAI14 CTBP2 H2AC17 MORN4 CAMKK1 CPN1 ANO1 NEURL1B ACSL4 SCML2 SPEG PSIP1 ERN1 NAT8 CEBPA ALDH1L2 HADH CPN2 RBM14 GLTPD2 SLC25A45 RGS20 TMEM87B SOCS2 DNAAF9 TF MICOS10-NBL1 CCDC112 ZG16B PZP ANXA1 ITGA10 PRNP NCAPD3 PNPLA3 H2BC21 FMNL2 LRRN1 IDI1 SDCBP CYP2S1 APOH FAM151A FERMT2 PTGDR2 SLC7A11 RAVER2 ANKRD13B ZBTB8A GLUL TFR2 GOPC CLIP1 GAMT DDR1 ECE1 POLA2 MEP1A CD274 LAMA2 ENO3 UPK1A PKLR ELL3 SLC51B ASPHD1 APOC2 CKB PLAUR MAMSTR STAM KSR1 CDKL2 SLC3A2 RGS9 C5orf24 SGO1 CYP1A1 HAL ATP2B2 CCDC6 FXYD3 CHN1 H3C4 SMKR1 EXD2 AKAP12 FADS2 SERPINA11 KIAA0408 SLC26A2 PPP1R1A CAV1 ASNS NADK2 ZCCHC18 SLC6A11 SEMA3C PLA2G12B KDM1B MAP3K5 PCOLCE2 PPM1E CLRN3 KCNK6 ESPL1 HCAR3 POP1 APOA5 CDC25C JAK1 PLEKHA3 PDE6A LUZP2 CSDC2 PROZ MBNL2 ATOSB CMBL WWTR1 RETSAT KRAS PITPNC1 LINGO1 KNG1 WDFY3 WDR35 CIP2A ITIH3 GLDC EFNA5 PPP1R15A NR6A1 CCDC7 ARID3A FABP1 PPP3CC NPC1L1 TROAP COLGALT2 CPLANE1 BEX3 SLC22A4 ADRA2C HBEGF NBL1 PARP1 CATSPER1 CDC50B UNKL PLK1 ZBTB16 LGALS14 ALAD PLEKHG4 SLC22A25 SGPL1 WDR47 GPR176 CD7 NUSAP1 MRC2 CFAP300 RHBG SQLE FOSL2 HK1 ADAMTS19 NUDT7 SAA2-SAA4 ARRDC2 CD109 SCNN1A RIOK3 TEDC2 BOLA1 NCR3LG1 GFOD1 TIPE1 ANKRD44 GATA2 SLC2A4 SLC30A10 TACC3 LARP6 VCL SPC24 RAB10 GRIN2D CD44 PNMA3 MMP24 SGCA SLC6A14 NBPF1 TDRKH MLPH TOMM70 BMPR2 ACOX2 UBE2T MVK P2RY1 PITRM1 CPB2 GPR119 SCML1 NFIB LCN10 RGCC ST6GALNAC3 SPARC TSPAN5 SLC19A2 TMCO6 SERAC1 RASGRP1 SH2B2 EPO SERPINA7 PHC1 DNA2 VIM ANGPTL3 H2AC4 STAM2 RND3 ZG16 FAM161B GRHL1 HKDC1 EGLN1 CADPS DST PHETA1 SPAG9 ACVR1 TUBE1 CAPN2 NAGK KLF4 MYOF PAH CCDC82 EPDR1 ADCY10 DNAH5 OPHN1 SCG2 PPP6R2 RUNX1 FAM177A1 MTTP PCNX2 OLFML2A ADCY1 SLC25A15 ACADL H2AC7 STARD9 RPA3 CTXND1 ALDH8A1 SMIM3 CD302 INSL4 SERINC1 DNM3 TAF10 NDUFB4 H4C15 BMERB1 TRAF5 KRT17 MPC2 DOLPP1 PEAR1 PCDHGC3 ACADSB MYH10 PNCK KRT80 MPP2 TMEM258 FRMD5 SPTLC2 SALL2 PIERCE2 PDE4B BCAR3 SLC25A12 PRKACA SOCS3 OCA2 NCALD H2AC21 E2F8 SLC35E4 BPNT1 AHNAK2 SUSD6 KCNS1 TMEM65 LAMP3 FAM229B S100A2 HGS MN1 RASSF6 TMEM176A ST3GAL6 TRIM16 C19orf33 EGFL7 CCDC69 PPFIA4 HMGCS1 CEBPB COL4A4 DYNC2H1 FBLIM1 CMYA5 FERMT1 ZNF487 HCAR2 STX11 H2AC6 SCARB1 AMIGO2 OTUD7B CAV2 TRIM38 PMF1-BGLAP CDH2 BLOC1S1 NCAPG2 SYTL3 RAB32 NUDT16 LSM3 TTPA LBH KCNN4 ITPRIPL2 TMEM67 CDC42BPB CRISP3 CCDC90B ACSL3 PLCXD3 CTH STK17B SLC22A9 KRT81 NID1 ARHGAP21 CSF3R TSC22D3 LY75-CD302 ATP6V1G2 HMGCR EMP3 ROR1 KRT222 RAB36 NSL1 AFP STK38 DNAJC10 ZIC4 COL7A1 ABRACL EDIL3 NDUFS2 TMEM268 SLC35F2 KLF15 H3C15 AHI1 ASF1B CALCRL RIMKLA PXDC1 COL2A1 LIPT2 ITGB3 IRF6 ABCB6 ADCY3 NME4 COL1A1 STK10 H2BC13 ATOX1 SUSD5 JMJD4 EZR ELF5 ZNF670 SYNE4 ZC2HC1A NFE2L1 ACAT2 ENDOD1 DIPK1B EIF2S2 MAP3K6 AGAP1 H2AC20 NUDT1 DZANK1 CEP290 MINDY3 MAT1A GTPBP2 SLC25A1 HAPLN3 TMEM185A HSD11B2 SLC13A5 PGC FADS3 KRT16 ETS1 MB21D2 HIC2 DTWD1 PIK3R3 ARHGAP19 FAM78A TMEM243 MORC4 ATP6V0D2 NDRG4 TACC2 SPIRE1 WASHC3 SH3PXD2B ITIH1 OSMR ANKRD18B OXCT1 ASPM PTGES3 RND2 FGFR4 LRP5 JHY STK39 SHC4 PTGS2 SP100 SLITRK6 GLYCTK MYO9A OSBPL1A H2AC19 MID2 CORO2B HSD17B7 PIP5K1A MRPL23 SH3TC2 ANP32E H2BC15 APOC3 NTS RNF125 GDPD3 TM4SF19 C9orf72 CD58 GNB5 SFXN3 VLDLR ELOVL6 ITGA4 BTBD9 SLC6A9 SLC12A6 CTTNBP2NL ZNF585A CER1 TIMP1 RSU1 ITGAL RUFY2 PYM1 TSPAN1 CACNB3 HIGD1A SMARCA1 NOTCH4 TWSG1 FOXE1 TRIM45 IFIT2 CLTCL1 SMIM13 KIF16B ZNF805 NEXN CDKN1A REXO5 SLC16A13 KLHDC7B SGMS2 COQ8A ECT2 F2 TRIM36 SLC1A4 IFT46 HECW2 ATXN7L1 LBR KRT14 MILR1 IQGAP1 DTNB PTPRE SH2B3 MCM2 FIGNL2 KRT83 LRIG2 ORM2 SEC14L2 KRT86 PNMA2 TMPRSS6 HPX TMEM176B SPATA6 PGM2L1 GALNT6 NOTCH2 RNF217 ASAP2 ANKRD29 IGFBP6 CCNF TMEM170B CCNB1 GNG12 HSPA13 CHST10 FES AXL USP54 ORM1 SERPINE2 VWCE ASGR2 FADS1 LONRF2 GLUD1 SYNPO COX17 TSLP RHOC LIPA DPY19L2 GPAM MMP7 CHST13 OLFML2B SPRED3 MAML2 NEBL AHSG PSRC1 CEP89 TUFT1 F12 ASGR1 CYP27C1 CDC20B DUSP9 ANKRD42 IRX3 FSIP1 SMO RAB30 FOXC1 MYBPC3 H2BC11 PLA2R1 MICAL1 MOGAT3 ADTRP ST7L MAP4K5 ESAM SUOX CPEB2 PROCR CLIP4 ZNF419 CPA4 FLNA TUBB4B GRID1 GPR19 PRKAB1 CGB8 HJV TTL CHST11 ENSA RAB11FIP5 GATA4 ZSCAN26 HASPIN SEMA6B ZNF281 HTR1D MYORG NOD1 S100A6 ZNF695 BATF3 GBP3 SLC38A5 MDGA2 SMCO4 H2AC12 CCS GALNT10 CTNNBIP1 NDUFS8 RAB23 DYNC1LI2 NR4A3 SACK1D QPCT CDR2L SOX6 DSTN TTC9 PHGDH FETUB C1orf115 SPSB1 AKR1D1 AIFM1 RNF14 H4C1 TCEA1 EPHA3 PFKP PC BCL2 TRIM50 NPR3 FBP1 STAMBPL1 FXYD1 CMTM8 SLC30A4 GALT NARS1 SLC1A5 SNRPE KIF3C FGF19 TOMM40L AURKB LURAP1L RNF19B CIBAR1 PRUNE1 WDR44 H2BC17 LOXL2 RMND1 H4C14 CCNI FGD3 SLC38A3 MMAB C21orf58 DNAAF4 COA8 OLFML1 LMLN SEZ6L2 ACY1 MTHFD1L DTX1 EIF4EBP1 DNAI4 H4C2 ACTBL2 SPATA31H1 EFNA4 TRAF3IP2 SOX13 ANKRD33B KCTD6 SLC26A1 C5orf46 COL4A3 CNIH2 PPP1R18 PNMA1 DOCK8 EEIG1 NIBAN1 AMBP C8B MTCL3 NPHP1 MVD H2AX ARHGEF37 H3C14 NAP1L1 HOXB7 H4C4 ZCWPW1 INSIG1 OSR2 PMF1 KIF18B PHLDA3 RHOQ TADA1 CDKN3 F2RL1 LRRFIP1 CBR3 SERPINA10 SLC25A20 RBP5 AMPD3 SULT2A1 THSD1 FBN3 RAB11FIP2 TICRR SLC35F6 TRAK2 ARSI ZFP90 DCAF6 TMCC2 TIMP2 NMI LSM6 RBP4 APOB DHCR7 MASP1 TEC CSGALNACT2 SAMD13 COL4A2 CA13 CLHC1 MTHFD2 SYN3 TMEM97 MVP AGFG2 CDIP1 CKM FOXD1 CKS1B SERPIND1 LTBP1 CCNA2 AK5 BMP6 GRB10 AFAP1 TIPARP DGAT2 CPM GPR160 P4HA3 GPD1L ZNF678 TFAP2A CTSE ATF7IP2 CCNO FRA10AC1 PCSK9 PLCD3 ZSCAN9 H4C5 LAMC1 BNC2 IDS TTC38 UCN2 XIAP DPYSL2 PCDH20 THBS4 GLUD2 H2BC18 PRKCA CHKA GAB2 CPT2 SALL1 JRKL NSDHL MAP3K7CL TGFB1I1 RTN4 IARS2 ISX CENPP APOA1 PAQR9 SPAG5 SLC41A2 SLX4IP FGF2 LRP6 NQO1 HS3ST5 H2AC18 LETM2 HDHD3 FREM1 RBMS1 SPINT2 SP4 ZNF462 SKP2 ALB APOA2 C8A PLEKHA2 GAS2L3 ATL1 MLKL ADAMTSL4 TMEM154 PLB1 OLFML3 NFIX FDFT1 OPTN ARHGEF39 NFE2L3 AGXT SVIL B4GAT1 DAW1 DEFB1 LDAF1 WARS1 CHSY1 TMEM267 ERG28 FLVCR1 CCR6 TGIF1 H3C2 LRRC49 H2AC11 APOM TTC39B BEND6 FBLN1 DNAH7

Column: EMMM-13-e14351-s003.xlsx-siYAP_TAZ_HLE-SYMBOL
Caption: genes upregulated in Sorafenib‐resistant cells, which led to the identification of 56 genes (Dataset **[Link]**)  Dataset EV4  Click here for additional data file
Genes (1994): BBS1 CNNM2 CRAT ADAM11 LPAR3 ADORA2A TADA3 SH2D3C TMEM178B MX1 SOX18 ZSCAN31 CABCOCO1 DDAH1 HSPB8 PLD3 BTN3A2 GFPT2 CBLB CPED1 SMC3 COXFA4L3 SLCO4C1 EPHX1 MIX23 RIBC1 ACSL5 SYTL1 SCN11A KCNC4 CDCP1 RAB3B C12orf76 ANXA4 SLC35D2 LRRC56 GDF15 EPHA7 MROH6 SLC35F3 PA2G4 JAM2 PCDHB9 COL5A1 ARHGAP6 GNG7 MTHFD2 IL1RAPL1 ETV4 ANKS1B SPCS3 UAP1 PRSS35 DAND5 ADAMTS14 CXCL5 GPR3 LARGE1 BTBD8 ZNF492 LGALS3 DDX21 ROR1 IL6R C8orf58 MDGA1 SLC29A4 ZGRF1 SLC25A29 MAP2K3 TNFAIP6 KLRG1 KCNIP1 F2RL1 PSG9 ROGDI SVIP RBBP6 PCDHGA1 EPB41L4A CEP55 ZNF729 MTBP JDP2 PRL STOX2 MICAL2 ABHD14A SCNN1A PPARGC1B UNC5CL SEZ6L2 S1PR1 APOBEC3F ZNF554 ADGRF4 GCLM IZUMO4 HSF2BP ASPNAT PYROXD1 XCL1 IGSF11 PNMA6A DNM1 SMIM32 GAGE1 ERBB3 PCDHA9 OPRL1 APLP1 KCNH3 SPPL2B MYOZ1 NCEH1 LPL C1R TMEM150A B3GALT4 PCID2 IRF2BPL CX3CL1 BPHL NBEA COLQ UTP25 FAM107B ZCWPW1 PADI2 INF2 DSP NRIP1 PCDHGB7 EPHX2 CALML4 HAS2 PARP10 GALNT10 JUP NUDCD1 DNAH7 LACTB PCDHA3 ELFN1 ZEB1 TMT1B PRPS1L1 VAMP8 DGKH GBA1 TGFBR3 CNKSR2 CBFA2T3 PHETA1 ACBD4 DHRS1 KDM6B PJVK APOL3 RFLNB MR1 MAGI2 SAMD4A PTGFR KCND1 PERP NR2F2 ART5 CFHR1 ENPP5 MTSS2 TCN2 CLIP3 POLR3G LUM FJX1 GCNT3 HBP1 SLC22A17 TK2 ADAMTS9 CASZ1 FLNC MPP4 FAM234A KIF5B ZNF497 OASL PSMB8 CKAP4 CRTC1 PSCA CABP1 DUSP7 VCAM1 ATOSA ABCA3 RPL6 FCGRT NALCN MANSC1 VAV3 TNS1 CGNL1 SIRT4 PPM1B BMP1 CFAP43 TGFB2 NOL6 TDO2 KCNJ16 RSPH4A PCED1B PCDHB10 RAD21L1 PSG4 MOSPD3 DALRD3 HAUS3 CXCL2 SMAD6 ATF5 PCDHGA9 CAVIN2 ADAMTS15 PCDHAC1 NAT14 RET LATS2 TMSB4X KRT83 PLK2 WNT7B ITGA5 NUTM2A OTUD6B PCYOX1L TAPBPL MGST2 PBXIP1 SERPINB7 PCDHGA2 PCDH18 PRRT2 BCAT1 HSD11B1L CCDC8 IL32 AKAP6 P2RX6 DKKL1 VNN2 TSPAN2 ACSS1 GALNT14 METRNL TNFSF10 ERVMER34-1 ARSA CERKL KYNU SOX12 PROS1 ZMYND10 SCARA3 PLEKHM3 KIAA1217 MCM10 FCHO1 ROBO2 TBX2 ZNF365 CFAP251 DSEL GCNT4 PIM1 PLXNC1 PCDHB7 FIGNL1 VGLL3 TMEFF2 GGTLC1 KRT8 PEG10 CAPG PTGR3 GLIS1 JAG1 CTIF DNAJB13 FAM81A HEXIM2 TRMT10C ALDH1A1 PPARG LAMB1 RASL10A SPTBN4 EPB41L1 DDI2 ZPR1 TGM4 BSCL2 ANLN BTBD2 ARHGEF40 H3C6 THEM6 SEC16B TMEM8B FBN1 OR51B5 HSPH1 TSPAN12 SERPINA6 ROPN1L FOS SLC6A8 HOMEZ CXCL1 HACD2 PPARGC1A PHLDA2 DDR1 ZNF721 DACH1 IL12A CKB SATB1 KRABD2 STAT6 WBP1L NOTCH4 TM4SF4 ENPEP IMP4 NHS MAMLD1 GJB2 COLGALT2 TRPC7 SGPP1 CIP2A XAF1 TUBE1 RTP4 ATP8B1 RPRM ELN ZNF678 AURKC NDRG2 CLSTN3 QPRT COMTD1 ALDH7A1 SYP CELSR2 MEX3B TIMP1 HPX CHPF HGSNAT MYO15B CACFD1 IFI27L2 WNT10B KIF12 SHANK3 PCOLCE ZNF608 C1orf56 PDE3A LMF1 STING1 PDZRN3 GADD45B CDC42EP3 CCDC87 C14orf93 LPAR1 WFDC3 FRMD4A ATP2A3 ENO4 FZD4 NOX4 PMP22 ITGB4 EEA1 PIK3IP1 FAM241B ACTA2 NFKBID TFRC KCNH4 AVPR1A SERTM1 ARL13B FAM228B CYB5D2 CBR3 THSD7A TNFRSF10C PCDHA4 STAT2 CFAP91 FBXO15 TGM1 MRPS6 RARA CCL2 SMPDL3B HAS3 ARHGAP4 RECK SHC3 MLLT11 ITPR2 NRG1 NUCLEOLIN SCN2A CLU CLDN1 TSPAN10 FRMD4B GUCY1A1 PCDHGB1 AICDA TGM2 ACP2 PANX3 RAP1GAP XIRP2 VIT AMACR KDM5B ALPL TRIM38 SMARCA2 NTNG1 VANGL2 LTBP1 STRA6 ETS2 LHX4 PKHD1L1 CNTNAP3B MN1 ADGRF3 PLSCR4 TUBB2B KLHDC2 IRF9 KIT ELOVL3 FOXO4 GNL3 CCL20 GHDC BDH2 ARHGEF35 WWC1 BCCIP MISP PCDHGA6 PHYH LIG4 WNK4 SULT1C4 DNAJC6 TMEM37 TRIM9 MMP11 IL11 SPRYD7 MT2A NCKAP5 FAM117B DUSP28 TAF13 RND3 FMO5 PCDHB12 AMOT CRIP2 USP15 COQ8B SLC25A48 CNTNAP3 PCDH7 GSTM2 REEP6 SRPX LYST NDST1 ERFE MMS22L DCAF13 CIART POF1B ANG ALOXE3 FANCF GOLGA7B DENND6B ZNF821 PDZD2 VMAC PRICKLE1 SAMD15 HOOK2 JUNB SUN3 KLF9 ERAP1 CERCAM PIGA TSC22D1 LYPD1 AQP11 ZNF728 AMIGO2 SHOC1 CCR10 CYB561 CITED4 ANKRD2 PDCD4 SIK3 ZNF618 PKP2 PSKH1 ADAP2 SIK1 DDO CSF2RA DEPTOR BCAR3 SLC17A3 PCDHA10 PER3 PLPPR3 PIDD1 SMC4 ERV3-1 CYP4V2 TEF SYTL3 BTG1 USH1G NYAP2 GLI1 ASAP3 MAGED4B FGB CAVIN3 GADD45A PGAP3 MAGED2 RPL23 PSAT1 MC4R TCP11L2 KIF3C IQCN XK CFAP96 ERCC6L WDR77 SETBP1 CCL5 CBLN2 RTN4R HTR1D HOXA6 FANCB KRT81 JAG2 ACOX2 CCN5 ENO2 ATP6V1G2 GPR4 C1RL ARHGAP11A RGS5 SERPINI1 SORBS1 RABAC1 GPATCH4 SPTLC3 NEDD4 GPR153 SH3BGRL FGF2 TRPM8 RIMS2 DHTKD1 DNAH3 SLC7A5 RAB3A SYNE2 SAMD11 HOMER2 EDNRA GPN3 NDRG4 ZNF367 TMEM270 RTBDN ATF6B MLYCD ESF1 CCDC59 PCDHGA10 CRELD1 TGFB3 AXL HAVCR2 FBXO8 AMOTL2 S100A16 LINGO2 CRP RAB17 GPRC5C IQSEC2 AP1S3 ODAD4 B3GNT5 ANGPTL4 LRFN1 TMEM86A PLCG2 TNC HRCT1 TLE4 CLIP1 ZBTB7C AGPAT4 APOM OR2A4 PNO1 SARM1 LTBP2 METTL27 RAB3IL1 TET1 PMEL MAL2 ATP7A TMEM102 SPIRE1 XRCC2 SACS RSPH3 SLC45A1 ABCE1 OSCP1 LAMA2 OGFRL1 STXBP6 GSN PTGER2 IL15 PRTG TMEM205 LHX1 SSBP2 PPA1 RND1 KIF5C DNAJB6 NES KRR1 CDV3 TNFRSF14 LOXL4 HOXA4 LTV1 SKAP2 FGFR4 YOD1 LMNTD1 FBXO24 ERI1 CDC42BPG IGFBP3 PARD6B ARSL RAB38 LNX1 ANK1 TIPIN MYH14 ADRA2C KBTBD8 PRAG1 SLC6A6 LGR4 CLVS1 ARHGAP26 HSP90AA1 BATF3 UPP1 ALX1 PLAC8 TGFB1I1 GRB14 FZD1 THBS3 PCDHGA3 GEN1 CITED2 PNRC1 HOATZ CDNF PPP1R3C SYT11 TMT1A DEPDC1 CDKN2C TMEM191C PLCB1 LCAT LGALSL LRIG1 NAALADL2 PUM3 TFAM PATJ IFI44L TRMT6 TRO RTN2 LYAR PAOX GLIPR1 EDN2 FXYD2 BCL2L11 SOCS3 CCDC85A C3orf18 TRPM2 H3C4 LRRC24 PCDHB15 SMPD1 TSPAN31 IFT140 NKX3-1 DECR1 BRINP1 TSEN15 APLN SLITRK5 EIF4EBP1 PIM3 TMEM140 ANGPTL5 ID4 ERMAP CFH SDSL FBXO32 PTGIS KCNV1 PROM2 FXYD6-FXYD2 JRK OBSL1 SH3TC1 RIOK1 MOB3C FBXL16 SCN3A SH2D5 C12orf56 HDAC5 CTSO MORN3 BAMBI NAA15 KCNN4 ANKRD30A CCNG2 LYN MIMS2 PRPH2 DYRK1B HAPLN3 SMAD9 FBXL14 RIPK2 AK7 TMEM53 TENM2 LYRM9 AP1M2 PCDHA6 TNNC1 TCF21 TRANK1 IDUA ETFBKMT GLMP SAMD5 EXTL2 TMEM158 TNFAIP3 KCNQ3 SKIL SSR3 UPK1B ELFN2 DPP7 FKBP10 GPR137C PCDHGB2 BBLN SEMA6C PIERCE1 HGF SLC7A11 ABAT CA11 PROSER2 CYCS RAD18 PCDHB11 PLXNB1 DRC3 GGTLC2 ACY3 KCNIP3 CISH PEX11G TAGLN2 CD24 ANKRD1 NSUN2 CFAP206 PFDN2 IFIT2 SESN2 GM2A DMD PCDHGA4 YPEL2 PDZK1 CASP9 SKP2 LZTS2 ADPRHL1 HTR2C ZDBF2 SDC3 IQUB HCN2 PELI1 MST1 MYCBPAP RIMBP3C CYBA TMEM179B KLC4 UNC13D ABCC9 GABBR2 DDX46 SYNPO FLT3LG MYRIP ZFTRAF1 KRCC1 RABGGTB CYS1 CARD16 PTPRS YJEFN3 SSB PAPLN PTGES3L TXNIP CXXC5 FKBP4 FRMPD3 TLR4 TMSB15B NEURL2 VPS9D1 PDE6G PCDH15 FAM149A ADAMTSL4 RHBDL3 NMRK1 GALNT16 LOXL1 SSTR2 DPP4 PCDHA13 ARMC9 B4GALT1 ATRNL1 DDR2 ISLR2 RAPGEFL1 KLHDC1 NF2 ABCC6 PPIH AQP1 SMS HDAC9 LMNTD2 RASA4B IFITM10 GPRC5A PCDHB5 VSX1 VSTM1 PLCXD1 NOC3L C19orf73 SLIT2 PLEKHG7 PGM5 NEDD9 GIP CAV1 FOSL1 CASTOR1 HMOX1 HCAR1 ELAPOR2 NOCT ST3GAL5 DLGAP1 NAGLU SYBU CHI3L2 TRIM47 BCO1 TFDP2 SLC44A2 MGLL ATAD5 YAP1 SPSB3 PRDM1 SNAPC1 DYSF HEATR1 SELENOP CNFN LRIG3 PTX3 ETV1 RFLNA ETS1 ZNF778 KLHL22 DOK6 CCDC74B MPC2 MPND SPEF1 MTMR11 SERPINA1 FHOD3 HFE FRAT2 GSAP PHOSPHO1 VWA7 CRYBG2 TFEB TPGS1 NEK10 EIF5A G2E3 HOXD13 IDH2 PDGFD ST8SIA4 PTAFR HLA-DMA PRICKLE2 APBB3 WTIP AMPD3 S1PR3 PCDHB8 WDR43 RGL1 MYL5 LRRTM4 RCAN1 WBP1 NNMT CCT6A GNG4 STXBP2 SNRPF MAF GAS6 KLHL24 MT1E SNX22 PADI3 SLC22A23 PSTPIP2 LY6K CD200 DDIT4 CYP2U1 SGK2 CHST3 DNAJC2 CSE1L PEX39 LRRC17 ZNF580 SALL2 C1QTNF12 SLC67A1 NAALAD2 SEMA6A PAX2 LRATD2 NLRP1 PCDHGC5 GPRC5B ENO3 IFI30 DAW1 KIF5A EXPH5 HAUS6 ARC NABP1 EFCAB12 CLSPN PLCB4 TARS3 AFAP1 ADHFE1 ITGB3 BRINP3 SEMA4G MXD4 NRIP3 CNR1 RND2 BMPER MTHFD1L PKD1L1 PCDHA7 PHGDH TP53INP2 CYBC1 RAB3D ZNF414 CBS AKAP19 IFI16 ZNF703 PAPPA PCDHGB4 ASNS TINCR MRC2 TTC28 B3GALT2 SMAGP OXTR BEX1 CREB3L4 EPB41L4B CACNA1G TMEM132A AMD1 CCDC157 TUFT1 ZNF630 FKBP7 C3 DLL3 SPP1 C1orf115 LRRC75B SPTB CHD1 ADAMTS2 H3C10 GAL3ST1 GARIN2 DOC2A ENDOV OLFML2A NAIP SERPINH1 RCC1 CFAP221 KCNJ15 DHX58 TENM4 RGS14 SERPINF2 SETD7 GPER1 PCDHGA8 FRAT1 TCTN2 SYT12 TMEM52B FAM171A2 PCDHGC4 KIAA0319L CEBPD NUAK2 CFHR3 EIF3J VSTM4 NFE2L3 SLC14A1 KRT18 LHX6 VEPH1 DACT1 NAV3 XPOT RELN OLFML1 STX11 LRFN5 EGR1 GBP1 NICN1 RBP7 LAMA4 APOBEC3G ZNF358 PTCH1 B4GALNT2 DHRS12 BZW1 RCOR2 MAP1B CTRL AOX1 NRTN FRMD6 AKR1C1 LSR LRP3 DCBLD1 RPL5 ATG16L2 NEXN ACE H2AC8 BEX2 UBE2S ARHGEF5 PARVA CDC25A DNMT3A EIF5B POU3F3 GIMAP2 TPD52L1 CCN1 HES1 ZNF37A GTF2IRD2 PEA15 NEK5 PEAR1 TLR1 MINDY1 PLCD1 PLEKHH1 ERBB4 CFAP119 ETV5 PCDHGB5 GDPD1 PLAAT1 ASB9 NAA25 PLCD4 FOXO3 RAI14 ROM1 RIMBP3B H4C8 RHOU IFI6 SPNS2 MFAP3L RHPN1 SERHL2 ZBTB21 PTPN3 UTP20 APOL1 SLC3A1 ABTB1 H2BC5 SH3BGRL2 ARMH1 GLDC RIPOR3 IKBKE L1CAM HID1 PPM1H THRA RSPH14 FAM222B C1QTNF6 LTBP3 GPNMB GLI3 TCIRG1 CCDC80 GPC2 ADGRE5 KLRC3 RPL22L1 HNMT PRRT3 ADRB1 HERC4 UCHL3 TFPI OCEL1 NEURL1B PLAUR AKR1C3 MYO1D SMURF2 ACBD7 PCDHA11 SLC22A1 PMEPA1 BBOF1 WWC2 NGF GRN PVR MYPN HIP1R NUPR1 ACAP3 PFKP LMAN1 FRK ACSF2 CLSTN2 PNPT1 ERLN KIAA1549 MAP1A PRKG2 ZNF878 RGS4 KRTAP2-3 PCDHB2 LXN PDZD7 H2BC12 NUDT18 FGF1 LIMCH1 SPATA17 GLRX CDH6 SLC27A1 NOP58 ZNF157 CCDC146 MICALL1 DNAJC22 HSD17B14 MAP1LC3A LIAT1 PCDHGA7 CDKN1B ODAD3 MEGF6 CCDC74A NAPRT PYROXD2 GBP2 H2AC7 SPOCD1 PEX6 ALDH6A1 ADGRL2 COL21A1 NLGN3 NR5A2 MLPH CCDC28B IPO7 LSAMP WWC3 B3GALNT1 FAM111B FCGR2A COL1A1 UBALD2 FANCM GTPBP4 DMPK EFR3B ANK3 FGFBP3 PLAAT4 TMEM229B PCDHB14 SBSN ACSS3 TPBG CASP1 OTUB2 RNASEL NEDD4L NPR3 ZNF98 SLC25A21 TP53INP1 FANK1 NOXA1 PCIF1 ZNF804A ARHGEF16 ZNF837 NOVA2 ANXA2R FADS3 ARHGAP22 LMO3 LAMP3 SERTAD4 RIMBP3 SFRP4 SERPINE2 BMF TJP3 KAZALD1 PSMD12 SLC2A2 LARP4 COL1A2 TLE1 ODR4 ACTN3 ZNF100 IL33R PRPS1 CDC26 NREP SLC22A3 ZNF558 NCAPG MAP3K14 NPM1 PDZD4 FBXW9 OAS2 KRT34 FPR1 SYT14 OSBPL7 WDR45 IL6 CTNNAL1 HLF PCDHA2 TSNAXIP1 PCDHGA12 OXCT2 ELMO3 SLC7A2 PRUNE2 CD163L1 JAK1 AK8 HMCN1 OBI1 PBX1 SLC43A2 SLC35F4 CCN2 SMC2 TNS2 RANBP1 HSPA9 RASA4 SLC44A3 HNF1B ZNF486 TCTN1 MAB21L2 ZDHHC15 EIF2S2 CCDC159 NAAA DBP KCNC3 SLC25A30 POSTN CYP3A5 GRHL1 BATF2 CRYM CATSPER1 HBEGF S1PR5 NRM ZFP36L2 SEMA3F LRRC46 DRP2 MUC16 EPRS1 PKP4 WLS BTN3A3 GLIS2 SLC7A7 PHF10 IRAG2 AMBP CEP135 AXIN2 PLXNB3 RNF144B PPP1R3F DICER1 CLMN ULBP1 VWA5A PANO1 NLRP3 IFFO2 RIMS1 IER5L LRAT TTLL6 SHROOM3 FLOT2 TMEM80 MYL9 ASB5 CRYBA1 F3 SAMD9L CREB5 RASL10B AMT CAPS AGBL2 EFHC2 RIPK4 AJUBA PTGIR SPATA20 TRAPPC6A MMP7 RBM43 MNT ADAMTS1 SECTM1 PIK3R3 AJM1 FOXS1 CC2D2A IGFBP7 ADAM9 DOK4 PTPN20 GRPEL1 SLC25A35 PPM1M NOP56 AP4E1 SH2B3 THNSL2 MANBA H2AC13 BEST3 SWAP70 HCFC1R1 SLC25A45 ITPKA LYPD5 HOXC13 TRIM34 MRAP2 UBE2L6 ADRA1B SERPINE1 IRF7 KCNK2 RRP9 SH3PXD2A ADM CERS4 RAB40B ABHD15 COL4A2 SAT1 BEAN1 IARS1 ACAD10 H6PD TTLL1 CDK5 KCNJ14 CTPS1 ADGRL4 SEMA7A CARF C2orf15 MITF MEIS1 ADAMTS13 PLPP1 STK40 NTN4 ZDHHC1 CLDN16 CENPV SMAD7 MIOX TMC6 CASTOR2 ST3GAL3 CDH12 FAM168A DNAJC4 SRPX2 MAP2 B4GALT6 SLC16A12 PDLIM2 PAPPA2 GRM4 IL22RA1 PCDHGA5 CD1D SNRPE PRDM8 LRRC32 TWF1 CALCRL ING4 DMBX1 PLEKHA5 LRP1 PIGZ PGPEP1 CASP4 YPEL1 COQ8A MRTO4 CLIP4 GLIPR1L2 CCBE1 CYP27A1 WNT11 ID2 SYDE2 PHYHD1 PINX1 WNT2B SLITRK3 DTNA DNAAF3 PCSK4 R3HDM2 MAFK RNF128 DEPP1 UNC80 STK32A VEGFA PLEKHB1 MAFF ZC4H2 LAYN JUN ITGA10 OLR1 SMPDL3A NME1 ACSM3 ITGB6 CALCOCO1 MC1R CYP1B1 FBXL15 NR2F1 NPTX1 SLC40A1 SNCA PCDH20 TENT5B RNF122 PNN TLR3 TRPC4 MCF2L BFSP1 CHRM3 CTNNA1 CALD1 HOXA3 ZNF713 DUSP6 IGF2 PADI1 PPP2R2C IFIT1 ZC3H12B NUFIP2 WHRN CDH16 DDX18 RBP1 PIGV PLOD2 MAMDC2 RBPMS2 SYNPO2 NUTM2D BSN S1PR2 MPHOSPH6 PDE1A JARID2 RNASE4 PTPRK PCDHB4 LDHD SMCO4 PCDHGB3 CHD5 H2AC6 FGF5 ARHGEF37 TMEM40 FZD8 CDH1 CAMKMT ATAD2 ZNF714 HOXA5 EPHA3 LFNG ARSD LPGAT1 MYRF SFT2D3 WWTR1 XXYLT1 C6orf141 WDR31 GAREM2 PPME1 ALPK3 SKIDA1 FRAS1 ITIH4 KCNT2 TTC39A CNNM1 ALPK1 TRIM22 AK4 COTL1 GBP4 PORCN MAP2K6 NEBL CYTH4 SBK1 DRC12 GOLGA8M FMNL1 HIVEP3 PTPRF FSIP1 MAPK8IP2 HRH1 NFKBIZ CTF1 STAC PCDHB16 AFAP1L1 RDH10 CCDC191 FUZ NUDT17 MEGF9 CAPN3 ZC3H13 UNC13C KANSL1L CLEC2B MEX3A ANKRD28 TNFSF4 PTPRO CCDC92 KCNQ5 NPFFR2 ACACB TSHZ2 RPIA SERPINB8 AK6 CCDC183 MFAP5 ABCD1 H4C14 SPRY4 SPRY1 APOC1 CASP10 NOL8 LMBRD1 ZNF862 TMEM129 FAM120C CHORDC1 PKHD1 SMG7 H2BC21 EPHB2 IFIT3 PCDHGA11 TOX CDRT4 HSD3B7 GALM CTHRC1 TXLNB HS6ST1 TSHZ1 ABLIM3 CPQ SLFN5 PLPP2 BCLAF1 UGCG RPL7 PTER H2AC11 BDH1 BBC3 PUS1 LOX ZNF503 ABCA7 ISLR CIMAP3 CADM3 DHDH PAQR5 TRAF3IP2 STAP2 TMEM59 ORAI3 TEAD1 CHAC2 CRY1 ZCWPW2 HSPD1 INCA1 COL4A6 GLB1L SLC15A3 N4BP2L1 MAN2B1 TOR4A LMBR1L TLL1 PCDHB13 SYNM GAREM1 CAVIN1 KRTAP2-4 FLT4 ZNF257 MFAP2 AHCTF1 ANXA1 ADGRG6 PODXL ST6GALNAC3 OBSCN C1QBP BDNF ZNF362 KHK FBN2 PITX1 GSTM4 CD99L2 ITGB8 EPHA6 EFNA5 EMID1 DDIAS TXNRD1 VILL TMEM243 KLRC2 GTF2IRD2B DPP8 ID1 KRT32 LRRK2 PRR29 BCL11A NIBAN2 MYO1F SIX2 PAK3 EIF5 EIF5AL1 NFATC1 ITGA2 NTMT1 C11orf86 FLRT3 AGA KIF14 TRIB1 COL16A1 SLC52A1 PLEKHA4 RGS20 ZNF567 SYT1 TSC22D2 HMGCL FGD4 BTN3A1 SOX4 FHAD1 CCDC86 RIMKLA ABCC3 AP2A2 ISG15 ATP7B SPATA4 MMP1 HK2 CTSF DNAH6 RGS2 BIRC3 LRRC73 PACRG GAA ZBTB42 ORC6 CCL11 FXYD6 HRK PCDH10 NINL BACE1 CSPG5 INPP5J MAGED4 EPHA4 NPY1R UBA7 OSGIN2 PPM1N FSIP2 NLRC5 IL11RA KIF13B ADRB2 OSTM1 SUV39H2 KLHDC8B OAS1 MAN1C1 PRSS16 BEND6 PRR36 TRIM67 PCDHA5 SIAE PAK1 DGCR2 CNTN1 RHOBTB1 PPIF COPS2 SLC19A3 OGDHL DNAAF19 CD96 THY1 SPOCK1 ETV6 MMP2 PCDHA1 REEP2 EVI5L EML6 SIPA1L2 PTPN11 PRODH2 ATOH8 SYT5 PDGFRA TMEM26 KSR2 ABL2 IL17RC BCAS3 INS-IGF2 FCSK BOC H4C15 TLCD2 DNAI4 LMTK3 SLC16A5 FAM169A SERPING1 COL17A1 PITPNC1 DMKN RGL2 WNT5A CXCL3 IFI44 MYL10 OR6F1 LHPP ZDHHC18 PSG1 SLC36A4 PABPC4 TNIK NATD1 CHGB EDN1 TMEM25 SEMA4B PCLO PCDHA8 MOB3B PDK2 MME CLEC2D MDH1B YARS1 TBC1D4 GGT1 SSC5D DZANK1 ARMC12 KCNJ2 ADORA1 LAMB3 CD82 SLC23A1 FDXR ADGRE2 LEPR BRIX1 TINAGL1 KCNE4 HOGA1 PSD4 LAMC3

Column: EMMM-13-e14351-s012.xlsx-Common_downregulated_elements-264_common_elements_in_siY_T_SRF_DOWN_and_siATF4_SRF_DOWN
Caption: among which were well‐known ATF4 targets, such as CHAC1 and SLC7A11 (Fig 5A; Dataset **[Link]**)  Dataset EV5  Click here for additional data file
Genes (230): CEP295NL ATL1 TCEA3 ADAP1 GOLGA8J PKD1L2 PSG9 LAMA5 LAMP3 ABCC2 PPL PLXNB3 KREMEN2 C20orf141 PKP3 STAC2 MATN3 SEMA3G CACNA1H WNT2B LZTS3 DAAM2 PSORS1C1 ATF3 CCR10 FBXL16 PPP1R16B CRYBA1 ADM2 ABCG4 NOTUM PSG4 TJP3 NEURL3 SLC4A3 CLMB ANKRD29 CORO2A PDGFB ACAP1 SLC1A4 CCDC136 PIM1 MTHFD2 VWA7 COL4A6 RASGEF1C ATF4 DUSP9 FLT4 LIMS2 SOX18 ERBB3 ADCY7 DLK2 TMC6 KIAA0930 MFAP5 KALRN CD9 LRRC75A CARS1 L1CAM SHOC1 PSAT1 ZNF469 CBS DMTN CCDC78 TIAM2 TIMP3 POTEJ PSG1 NNMT PAPPA2 TSPAN18 RAB39B RIMS3 GCNT1 ADAP2 GLIPR2 NFE2 FMNL1 SLC17A7 GPC1 NOTCH3 PSD2 EPAS1 GRIN2D DUSP16 TBL1Y INAVA SLC16A14 C1orf115 ANKRD2 PANX2 CYP3A5 ADAMTSL4 CFD PLAC8 PHGDH PLAT C11orf86 NDRG1 ULBP1 ANO7 GUCY1A2 PNPLA3 JUND DTNA CHAC1 SDC4 HSPG2 PLEKHG4 KLC3 NTN4 TUBB2A C1S ADAMTS2 SYNC LGR6 LRRC15 PDE6G ASNS HAGHL SLC16A5 MDGA1 NANOS1 SLC6A8 LRRC3 MAPK8IP1 SNAI1 TAGLN DSG3 PRPH SYNGR3 PLK2 ARSI CHD5 ARMC3 SLC7A7 UPK1A SCD JDP2 PIP5KL1 EEF1A2 STC2 SNED1 CCDC80 NTF4 RTN4R MISP C2CD4C RHOV PLCD3 CSPG4 MKNK2 DKKL1 SLC7A5 TRIB3 P2RY2 LDLR KLHL4 HAPLN3 TNNC1 SNX10 HPX MEGF6 PPP1R14A CAV1 TMEM52 MICAL3 GPIHBP1 VWDE SH2D3C TUBA4A FGFRL1 JPH2 ULBP3 SOWAHD FSTL1 SPEG MCAM PCK2 MYADM TMEM130 JAG2 HOATZ GALNT16 GOLGA8H MAMDC2 SYBU CRISPLD2 SYNE3 SLC7A11 SUSD2 DNAJB13 MAMDC4 GALNT6 TUBB2B CREB3L1 ROBO3 SULT2B1 VSIR MAPK11 KRT8 PALM3 ANXA1 ELF3 CRABP2 PLAU TRIM67 KCTD4 KRT80 ADGRG5 S100A3 B4GALNT1 CHRFAM7A PROC CKB AHNAK2 PPFIA4 TINAGL1 MISP3 SLC27A3 FOXO6 LAMC3 TMEM92 KCTD11 CDKN2B

Column: EMMM-13-e14351-s012.xlsx-downregulation_siY_T_HLE_Srf-symbol
Caption: among which were well‐known ATF4 targets, such as CHAC1 and SLC7A11 (Fig 5A; Dataset **[Link]**)  Dataset EV5  Click here for additional data file
Genes (714): CRYBA1 SYNE3 ETS1 VDR C20orf141 KCTD19 LOX SLC6A8 CTNNAL1 EDN2 SERPINB7 CCN1 MAMDC2 SLC7A11 RAC3 PSD2 HSPA9 NKX2-5 ANLN ADM NNMT SPATA13 TM4SF19 STEAP3 NABP1 PSAT1 STK40 HKDC1 TFRC PSCA PITX1 CGB5 CDKN2B MTHFD2 AP1S3 MATN3 TMEM40 NES PXDNL KLRC3 EFCAB10 CTPS1 TSPAN18 KCNC4 CGB3 ADRA2C TIAM2 KCNIP3 GAS6 ENO2 FOSL1 EPAS1 USP2 IARS1 ZNF664-RFLNA PDZD2 YARS1 GOLGA8J GATA4 MAPK8IP1 MME RAB3IL1 ITGA3 SLC25A43 CSPG4 ADAMTSL4 S100A2 EREG NPR3 PHF7 ZNF878 PHLDA2 ULBP1 SEMA7A ENHO TIMP3 VXN SERTAD4 GOLGA8H PKP3 L1CAM RIN1 SPEG TMEM52 HES4 CXCL5 RIMS3 CXCL1 TAGLN2 MMP1 METRNL ADAP2 COL17A1 PTGIR LMNB2 YAP1 CD9 STAC2 SLC7A5 DSP LRRC3 PMAIP1 LACTB AXL TAGLN DYSF ANKRD2 PDGFB TTC7A RAD21L1 LRP3 DUSP9 PSORS1C1 MMP15 ERFE RASSF2 OR6F1 FADS3 DLX4 PDE2A PTPRF KCTD11 P2RY2 PODXL ERBB3 MAFF MDGA1 NLRP1 CGB7 TBX3 DTNA HACD1 MISP TNNC1 HERC4 CKB CCDC169 ABCC2 ZNF665 GCNT1 GOLGA8T PROSER2 UGCG SAMD4A LGR6 PLAC8 FBLN5 ANXA1 SCD RELB CRYBG2 CLMB RND3 PEAR1 PLCB4 MICAL2 SYBU DDIT3 METRN DMTN CYP3A5 B4GALNT2 TMEM130 PLPP2 SYT16 CAND2 SLC17A7 KLHL29 C1QTNF2 NGF IL20RB TMC6 GPC1 NUAK2 FAM81A SLC7A2 COXFA4L3 SLC7A1 CNTN1 FAM169A WWTR1 CSF2RA SULT2B1 CBS TRIM7 ARHGAP22 LAMP3 SKA1 ZDBF2 ADCY7 NTF4 CPA4 RCAN1 SYTL2 JAK1 DSG3 TUBB2B ADAMTS2 THBS2 CCDC80 IL11 GFPT2 MCRIP2 CEP135 AOX1 KIAA0930 TUBB6 HRK DLK2 COL4A6 KALRN SACK1G PGM5 MAP3K14 SMKR1 PLCE1 C1orf115 MICAL3 BCAT1 GNAL DNAJC6 TLCD4 SHROOM3 N4BP3 DOCK5 TINAGL1 NDRG1 CAPS2 C3orf52 HSPG2 AREG SLC4A3 KCNQ5 POTEJ PSG1 ATL1 PNMA6A TERT SLC35F3 CEP295NL LRRC36 RTN4R SUSD2 F2RL2 DUSP7 MTSS2 LEPR ISG20 PLA2G4C CENPE ASNS GRIN2D FSTL3 AMHR2 OGFRL1 PKD1L2 HAPLN3 PLEKHG5 LY6K SYNGR3 DCAF4 IL6 HOATZ LIMS2 RUSC2 PALM3 XK NFKBID PRPH PLXNB3 TENM2 CEBPG HSBP1L1 UAP1 C4orf36 BATF3 PPP2R2C CGB8 ROBO3 NOTUM BAIAP2 EEF1A2 FSTL1 KREMEN2 CHAC1 SOWAHD BTG2 TUBA4A TNFAIP3 KBTBD8 NOTCH3 CDC42EP3 FTL CCL20 SLC1A4 NEDD4 LAMA5 PIM1 MAPK8IP2 IRAK2 DRAP1 PSG5 TMEM225B RNF212 OCLN ATF4 BEST3 NANOS1 PLCD3 CENPV RUMY3 ATP8B1 SH2D5 CTIF ADA CAV1 RBP7 TMEM92 CORO2A RHBDL3 MCIDAS PPL LCAT RAB3B JUN DAAM2 HTR1D JAG2 KLC3 RBPMS2 HAGHL RASEF ZFP36 PCID2 C19orf73 LEAP2 CAPN2 HBEGF KLF10 AJUBA OTULINL MPP4 AMOTL2 PDZD4 CFAP251 ABCG4 LYST C1S C8orf58 SLC25A25 POSTN RRM1 FAM241B PPME1 PLAC8L1 IER5 KCNJ14 SUSD5 CEP170B TRIB3 ARSI SNAI1 TXNRD1 CLSTN2 RHOV FOXO6 TBL1Y IL31RA SERPINB8 PLB1 SNED1 TSPAN15 PRPS1 FBXW10B GADD45B MCAM TUFT1 MGLL TGM4 PDE6G BCAR3 C11orf86 FGF1 NFE2 JPH2 STAC DUSP8 IFRD1 LRRC15 HFM1 LATS2 PSG9 MT1E P4HA3 PHGDH B4GALT6 CLDN1 AKNAD1 LAMC3 SLC27A3 SNX10 CGB2 ADTRP FHL2 B4GALNT1 BEX2 CHRFAM7A CATSPER1 PEA15 EPHB2 VWDE NEURL3 SEMA3G PPFIA4 JAZF1 PARVB TRIM47 GALNT16 SDC1 PSG4 CACNB1 ULBP3 UNC13D PREX1 ARMC3 XPOT GLIPR2 PDLIM2 GADD45A TNFRSF25 TRIP13 PRXL2B CENPI NALCN PFKP HOMER2 SLC16A14 AFAP1L2 CAVIN1 MISP3 CDC45 PDGFA MICALL1 ENPP1 FNDC4 TSEN15 WDR90 COLGALT2 SETD7 ADRB1 PLCG2 TMOD2 TTPA MAP1B RGS20 CLMN HSD17B6 TENT5B PKD1L1 PCK2 DNAJB13 TLR6 PTPN18 ASB5 UPP1 BASP1 SLC9A2 ATP6V1E2 WNT2B KCTD4 NRIP3 DUSP16 FLNC PLAAT1 MAMDC4 DENND3 MYADM VSTM1 HPX SOCS2 GUCA1B ANKRD1 UBE2S KRT8 ACAP1 PLEKHG4 OSBPL6 AARS1 ADORA2B OXTR DAW1 TUBE1 WNT10B SOX18 STX11 NDST1 LZTS3 SDC4 HSPB8 PPARGC1B CACNA1H NIPAL4 PIK3CD PIM3 CCR10 CFD S100A3 RASSF1 CXCL2 CRISPLD2 SLC7A7 FLT4 SLC16A5 ADAP1 TMEM54 MYH9 NRARP KLHL4 LGALSL MATN2 MRPS10 SHISAL1 SALL4 GUCY1A2 AK4 GINS4 ORC6 NIBAN1 C2CD4C SH2D3C NOCT MICALL2 PTRH1 DGKD FBXW10 SDCBP2 RECK UPK1A WTIP SERPINE1 MYH15 MAPK11 MLPH PLAU TRPM2 ANGPTL4 STC1 ATP7B PALLD CBFA2T3 ZNF469 KRT18 KLF6 MMP19 EIF5A PMP22 LETM2 LRRC75A FBXL16 RIMS2 MYPN JDP2 VSIR TFAP2C FJX1 SHANK3 CCL11 FRMPD3 ACOT7 CTRL RUMY4 PPP1R16B CGB1 INAVA TRAF1 PVR S1PR1 GPR135 FLVCR2 DKKL1 PIP5KL1 VGLL3 CNN1 BEX1 NKX3-1 MROH6 PANX2 SUN3 SIK1 ARC LRFN1 GREB1L AHNAK2 TRIM58 KCNH1 DUSP1 CASZ1 PPP1R15A DMKN TJP3 AP1M2 SNCB RAB39B TRIM67 SVIP ATF3 CYTH3 MAP2K3 CHD5 RPS6KA4 ANO7 RHBDF1 MFAP5 HMOX1 PRPS1L1 PAPPA CARS1 ZYX GOLGA8K LPAR3 MKNK2 RABGGTB CREB3L1 AVPI1 CLIP4 FGFRL1 LDLR SLC16A6 ANKRD29 NRG1 PTPRH ADM2 ASPNAT PLEKHG7 RUNX2 PRKCE SMAGP STC2 SULT4A1 VWA7 FKBP4 ABCC9 PLEKHF1 ELF3 PPP1R14A KRT80 ADAMTS16 SERTM1 DLL3 HRAS PAQR5 POU2F2 MEGF6 SPATA4 SLC22A23 S1PR3 PTX3 FRMD6 ALOXE3 CCDC136 SHOC1 TCEA3 CDC20 PI4K2B CHAC2 HPCAL1 GPIHBP1 PITPNM2 TUBB2A PROC CCN2 CPED1 CRABP2 AFAP1L1 NLRP3 GALNT6 NAV3 KIT CEP55 SYNC FAM241A DPF3 RGS3 RUMY2 FMNL1 NTN4 OR2W3 IL33R JUND GCLM CARD19 LAYN MAFK GRHL1 IFFO2 TMEM178B RASGEF1C PNPLA3 AKAP19 HSF2BP PTPN21 NCAPG CCDC78 NF2 AOC2 PLAT BIRC3 EHD4 IL12A IGFBP3 ADGRG5 CLDN16 PAPPA2 PLK2
